Paper: PMC11465577
Source: Rummagene, which extracts columns of genes from supplementary tables. Genes are given as human symbols even where the study used another organism, and not in the table's order.

Column: 12885_2024_12622_MOESM5_ESM.xlsx-Sheet1-Correlation_analysis_between_MPC1_and_relate_genes_and_markers_of_immune_cells_in_TIMER
Genes (53): BCL6, BLK, CCR7, CCR8, CD163, CD19, CD2, CD3D, CD3E, CD3G, CD4, CD68, CD86, CD8A, CD8B, CTLA4, CXCL10, CXCL8, CXCL9, CXCR5, EOMES, FOXP3, GZMB, GZMH, GZMK, IDO1, IFNG, IKZF2, IL10, IL13, IL17A, IL18, IL23A, IL6, IRF5, KIR2DL4, KIR2DS4, KIR3DL3, LAG3, LCK, MS4A1, NOS2, PDCD1, PRF1, PTGS2, RORC, STAT1, STAT4, STAT5B, STAT6, TBX21, TIGIT, TNF
